Source: Rummagene, which extracts columns of genes from supplementary tables. Genes are given as human symbols even where the study used another organism, and not in the table's order.

Genes (11): IL10, IL6, IL5, OSM, IL6R, IL4, IL17A, CRP, IL2, IL22, LCN2
Column: izae278_suppl_supplementary_material.docx-0-Biomarker

Paper: PMC11985404
